Paper: PMC10081170
Source: Rummagene, which extracts columns of genes from supplementary tables. Genes are given as human symbols even where the study used another organism, and not in the table's order.

Column: media-6.docx-0-Gene
Caption: derivatives shared 32 genes that were concordantly upregulated compared to their corresponding parental cells (**Table S6**)
Genes (31): APCDD1 B4GALNT3 BDKRB2 CAVIN2 COL4A1 CRIP2 CSGALNACT1 CST6 DUSP5 EEPD1 ERRFI1 EXOC3L4 GNAZ HS3ST1 IL24 IRF8 IRS2 KCNK2 KLHL38 LAMC2 LARGE2 MACROH2A2 NOS3 PADI2 PDZD4 PTPRE RASGRP1 S100A7A SEMA7A SPNS3 TNC

Column: nihpp-2023.01.27.525190v1.nxml--Number_of_patient-derived_sample
Caption: IBA1+ microglia and macrophages in the TNBC cases (n = 13) (Figure 1D and **Table 1**)  Scoring of IHC-stained patient-derived samplesS1S2S3S4S5S6S7S8S9S10S11S12S13S14S15S16S17S18S19S20S21S22S23S24S25S26S27S28S29S30S31
Genes (19): FAU HTR1E PSMD1 RPS13 RPS15 RPS16 RPS17 RPS18 RPS19 RPS20 RPS21 RPS23 RPS24 RPS25 RPS26 RPS27 RPS28 RPS29 RPS5
